Paper: PMC12021632
Gene lists read by software from the paper's tables and supplementary files (Rummagene). Names were converted to human gene symbols, whatever the organism studied; row order is not kept.

Column: fphys-16-1539781.nxml-TABLE_1-Patient; DataSheet1.pdf-0-Unnamed_0
Genes (3): EXOSC10, EXOSC9, EXOSC2
